Paper: PMC12244696
Source: Rummagene, which extracts columns of genes from supplementary tables. Genes are given as human symbols even where the study used another organism, and not in the table's order.

Column: pbio.3003239.s013.xlsx-FigS6E_tobias-name
Genes (300): ZNF8, ZNF384, DMRTC2, GCM1, DMRT3, MAFA, ZBTB7C, ZNF184, BARHL1, NFIL3, REST, ZIM3, CUX2, CEBPA, ZBED1, MEIS1, TBX3, ZNF530, ZNF140, ZNF75A, ZSCAN21, YY2, TP53, ZNF157, NFYA, NKX6-3, BHLHA15, ZNF214, FOXD3, ZNF680, ZNF341, ZBTB17, SMAD5, ZNF582, KLF17, NFIA, ZKSCAN1, ZNF274, KLF13, THRA, ZNF549, RARG, POU6F2, NR6A1, CDX1, PAX8, GATA1, GLI3, OSR1, FOXH1, NR3C1, CREB3L4, ZNF382, ZBTB18, ZBTB26, HES7, SNAI3, NFATC4, ZNF211, NKX2-8, IKZF2, NR1I3, MYB, IRF7, ZNF75D, ZNF770, ZBTB33, TBX20, HNF1A, ONECUT1, FOXN3, NFKB1, RELB, CEBPG, MYOG, ZNF324, ZNF354A, SATB1, SRF, DMRTA1, SPIC, HES2, FIGLA, ZNF449, RFX7, FOXE1, TCF7L1, TCF7, CLOCK, MLX, SOX21, MYF5, ZNF558, ZBTB32, ZFP42, PBX1, ZNF682, ZSCAN29, ZNF766, PAX5, FOSL2, MYC, STAT1, PPARG, PROX1, RELA, DPRX, ZKSCAN5, ZNF667, NR1D2, TFAP2A, HIC2, BHLHE40, ZNF740, PLAGL2, THAP1, TEAD2, CTCFL, NKX2-5, ZNF189, IRF6, ZNF708, TFDP1, SOX14, KLF5, ZNF317, ZNF24, ZNF692, GMEB2, ZIC5, RORB, ZNF213, ZNF354C, HMBOX1, RFX5, RUNX3, ZBTB6, MXI1, KLF3, TGIF1, ZNF610, BARX2, ZNF93, HOXA9, HES1, ONECUT2, SP5, ZBED2, TCFL5, ZNF320, TCF4, NHLH2, MAFF, ZNF669, ZNF816, CTCF, POU5F1, ZSCAN31, MEIS3, FOXP2, IRF3, ZNF418, SIX1, ZNF410, ZNF282, ESR2, SCRT2, POU4F2, ZNF417, INSM1, HOXB4, ZFP14, ZNF257, FEZF2, TP73, ZFP57, THRB, ZBTB7B, POU5F1B, NR4A2, ZNF85, MYBL2, ZKSCAN3, ZNF677, SRY, ZNF135, ZSCAN4, ZNF35, ELK3, LIN54, ZNF528, TBP, ZNF454, NR2F1, MAZ, KLF4, MEF2D, RBPJ, ZNF460, XBP1, BHLHE22, ZBTB14, NR5A1, CREB1, OVOL1, FERD3L, PHOX2B, HOXC10, ZBTB11, ZNF76, TFAP2E, TFCP2, ZBTB12, E2F4, MSC, LMX1B, ZBTB24, SMAD2, TFAP2B, HINFP, ZNF768, BATF, TBXT, TWIST1, ZSCAN16, HSF1, NR2C1, ZNF416, ZNF281, RFX4, TP63, RARA, EGR4, POU1F1, ZNF574, ZNF684, PRDM9, ZNF547, ZBED4, ELF4, ELF2, PAX6, PRDM1, ZNF707, BCL6, GRHL2, SOX12, GCM2, PLAG1, NFIC, BCL6B, ZNF675, ONECUT3, FOXB1, SIX2, BACH2, MYBL1, RREB1, ZNF16, ZNF701, ZNF524, VEZF1, OTX2, PKNOX1, HIF1A, POU4F1, SREBF1, BCL11A, DBP, PAX3, ISL2, DMRTA2, PGR, DUXA, HOXA4, ZNF784, IRF4, KLF9, MTF1, ZNF652, DUX4, E2F7, KLF16, NFIB, NFYB, ZNF136, EPAS1, IKZF1, POU6F1, IRF2, GLIS2, VENTX, FOS, OVOL2, HNF4A, EBF3, CEBPD, ZNF343, SOX10, ZNF331
